Paper: PMC8426591
Source: Rummagene, which extracts columns of genes from supplementary tables. Genes are given as human symbols even where the study used another organism, and not in the table's order.

Column: 10020_2021_356_MOESM1_ESM.xlsx-ST1-Unnamed_1
Caption: to Blanco-Melo et al. (2020), to search for drugs with repurposing potential for treating COVID-**1**  Additional file 1: Table S1. Genes differentially expressed in lung cancer cells after exposure to SARS-CoV-2. Source: Blanco-Melo et al. (2020). Table S2. Connectivity mapping results generated by querying the SARS-CoV-2 transcriptional signature into CMap. Table S3. Source of the drug structures utilized in the chemoinformatic analysis testing for interaction with SARS-CoV-2 enzymes
Genes (18): AHNAK2 COL1A1 EEIG1 KLHL21 KRT4 MAP3K14 NECAB2 NEU1 NPIPB5 NPTX1 NT5DC2 NUPR1 OSGIN1 RAP1GAP SQSTM1 SYNE1 UAP1L1 WDR81
